Paper: PMC6030768
Gene lists read by software from the paper's tables and supplementary files (Rummagene). Names were converted to human gene symbols, whatever the organism studied; row order is not kept.

Column: jgenv06p0103.nxml--Genes
Caption: Gene network was constructed and analyzed (Figure **3**)  Central genes in Gene Regulatory network constructed using GeneMANIA and analyzed by Cytoscape- Network Analysis Tool. Top 10 gene with high Closeness Centrality, Betweenness Centrality and DegreeHLA-DRAHLA-DMAHLA-AHLA-DPB1HLA-DPA1B2MHLA-GHLA-DMBHLA-FHLA-DRB1
Genes (7): MYC, TSHR, CDKN1A, ABCB1, MMP13, COL1A2, ABCC2

Column: jgenv06p0103.nxml--Genes_1
Genes (10): HLA-DMB, CDKN1A, HLA-DRA, HLA-B, B2M, VEGFA, ILK, HLA-DRB1, HLA-A, HLA-C

Column: jgenv06p0103.nxml--Genes_2
Genes (10): B2M, HLA-DRB1, HLA-F, HLA-A, HLA-G, HLA-DPA1, HLA-DRA, HLA-DPB1, HLA-DMB, HLA-DMA
